Paper: PMC11209156
Source: Rummagene, which extracts columns of genes from supplementary tables. Genes are given as human symbols even where the study used another organism, and not in the table's order.

Column: vaccines-12-00643.nxml-Table_1-GeneSymbol
Genes (5): GNG11, PF4V1, OLFM1, KLF1, CLEC4G

Column: vaccines-12-00643.nxml-Table_2-GeneSymbol
Genes (6): MOB3A, NEURL1B, ANXA6, HSPH1, CHST15, DNAJA3
